Paper: PMC6016006 (part 1 of 5)
Source: Rummagene, which extracts columns of genes from supplementary tables. Genes are given as human symbols even where the study used another organism, and not in the table's order.

Column: Table_4.XLSX-miR-199b-3p-Table_S4-1_Consensus_target_genes_of_miR-199b-3p_were_summarized_by_3_different_target_prediction_algorithms
Caption: Supplementary Table **S4**  Click here for additional data file
Genes (664): ABCA1, ABHD17C, ABI1, ABI3BP, ACBD5, ACOX1, ACVR1C, ACVR2A, ACVR2B, ADAM10, ADAM18, ADAM22, ADAMTS3, ADAMTSL3, ADO, ADRB1, AEBP2, AFAP1, AFF4, AGFG1, AK4, AKAP6, AKIRIN1, AKT3, ALG5, ALG9, ALX4, ANGPT1, ANKRD13C, ANKRD17, ANKRD52, ANO5, AP1G1, AP3B1, APPBP2, ARG2, ARHGAP21, ARID1A, ARID4B, ARL15, ARMC8, ASAP2, ASCL1, ATAD2B, ATP1A2, ATP1B1, ATP1B2, ATP2B1, ATP5PB, ATP6V1A, ATRX, ATXN1, ATXN7L1, AVPI1, BAG4, BAZ2B, BBX, BCAR3, BCL2L14, BDP1, BEND7, BICRA, BMP2K, BRWD3, BTAF1, BTBD7, BZW1, C1orf21, C22orf42, C6orf62, C9orf40, C9orf72, CABLES1, CABYR, CACNA2D1, CALCRL, CALD1, CAMK4, CBL, CBLB, CBLL1, CCBE1, CCDC85A, CCDC85C, CCDC88A, CCND3, CCNY, CD2AP, CDC14A, CDC42SE1, CDK17, CDK5R1, CDYL, CELF2, CELSR2, CEP350, CEP55, CEP85L, CETN3, CFL2, CHD3, CHKA, CHL1, CHMP5, CHRM3, CHRNA1, CHST11, CISD2, CITED2, CLASP2, CLDN8, CMIP, CNEP1R1, COG5, COL12A1, COL4A5, COPS2, COX7C, CPEB2, CPEB3, CPEB4, CPZ, CREBRF, CREBZF, CSRP2, CTAGE15, CTAGE6, CTCF, CWH43, CXCL11, CXXC5, CYB5R4, CYLD, CYP24A1, DCAF17, DCAF4L1, DCBLD2, DCLK1, DCP2, DDAH1, DDHD1, DDI2, DDIT4, DEFB134, DELE1, DENND4C, DGKI, DHX8, DIMT1, DIO2, DIPK2A, DLG3, DMD, DMGDH, DNAAF9, DNAJA4, DNAJC10, DNMT3A, DOLPP1, DPF3, DSCC1, DSEL, DSG4, DTNA, DUSP5, DYNAP, EBF1, EBF2, EBF3, ECHDC1, EDEM3, EED, EFCAB14, EIF1AX, EIF4E, ELAVL2, ELF2, ELMOD1, ELN, EMC1, EMCN, EML4, ENOX2, ENY2, EPG5, ERBB4, ERO1A, ESRP1, ESYT1, ETNK1, EVPLL, EYA1, FAM110C, FAM199X, FAM217B, FAM222A, FAM53B, FAM76B, FAT3, FAXC, FBN2, FBXL5, FBXW11, FGF7, FHIP2A, FIGN, FILIP1, FLRT3, FLVCR1, FMN2, FN1, FNBP1L, FNDC3A, FOS, FOXQ1, FUBP1, FXR1, FZD3, G3BP2, GABRA1, GALNT7, GAN, GCNT2, GCSH, GFOD1, GFPT2, GJE1, GLCCI1, GLT8D2, GNA12, GOLGA4, GOLGA6L4, GOLGA8A, GOLGA8B, GOLGA8F, GOLGA8G, GOLGB1, GPBP1L1, GPNMB, GPR37, GPR78, GRID2, GRIN2A, GRK3, GRM5, GSK3B, GSPT1, H4C9, HAT1, HECTD2, HGF, HHIP, HIPK3, HNF1B, HOXA9, HSDL1, HTRA3, HVCN1, HYCC2, ID4, IFFO2, IKBKB, IKZF2, IKZF4, IL13RA1, IL20RB, IL33R, INO80D, INTU, IPCEF1, IQGAP2, IREB2, ITGA1, ITGA3, ITGA6, ITGA8, ITGB8, ITPRID2, ITSN2, JAGN1, KATNBL1, KBTBD8, KCMF1, KCNH2, KCNS2, KCTD16, KCTD19, KDM3A, KDM3B, KDM5A, KDM6A, KHDRBS2, KIAA0319L, KIDINS220, KIF2A, KIF3A, KIF5B, KLF12, KLHL3, KLLN, KMT2E, KTN1, KYNU, LANCL3, LCOR, LEPROTL1, LGMN, LIN28B, LONP2, LPA, LPAR4, LRP2, LRP5, LRRC1, LRRC4C, LRRC9, LRRTM2, LSAMP, LUC7L3, LZTS3, MAB21L3, MAGI1, MAML3, MAN1A2, MAP3K1, MAP3K13, MAP3K2, MAP3K4, MAP3K5, MAP3K9, MAPK8, MAPRE1, MARCHF1, MARS2, MBNL1, MBTD1, MCFD2, MCMDC2, MDGA2, MECP2, MED12L, MEF2A, MEIS2, MFSD6, MGAT4A, MKRN1, MMGT1, MOB4, MOGS, MRTFB, MS4A7, MSI2, MTARC1, MTHFD2L, MTOR, MUC19, MYEF2, MYO5B, MYSM1, NAA25, NABP1, NACC1, NACC2, NCOA4, NDC80, NDST3, NDUFB7, NDUFS1, NECAB1, NECTIN2, NECTIN3, NEMF, NET1, NEUROD1, NFAT5, NFIA, NFIB, NHLRC2, NID2, NINL, NLN, NOL4, NOVA1, NR5A2, NRG1, NRIP1, NRK, NSD1, NUFIP2, NUS1, NXNL2, NXPH1, OGFRL1, OSBPL10, PAFAH1B1, PAK4, PALD1, PAPPA2, PAQR3, PARD3B, PAWR, PCDH7, PCDHB12, PCOLCE2, PDE7A, PDE8B, PDGFRA, PDS5B, PEX5L, PGAP2, PHACTR2, PHF6, PHKA1, PHLPP2, PHYHIPL, PIGA, PIK3CB, PIP5K1B, PLAG1, PLCB1, PLEKHA3, PLEKHH1, PLGLB1, PLIN1, PLOD2, PLXNA2, PNRC1, POLR3G, POU2F1, PPARG, PPARGC1B, PPP1R12A, PPP2R2A, PPP2R5E, PPP3R1, PPP4C, PRC1, PRKCB, PRKCE, PRKX, PRMT9, PROKR2, PRORP, PROSER1, PSD2, PSMA6, PTCD2, PTCH1, PTPRB, PTPRF, PTPRG, PTPRJ, PTPRU, PTPRZ1, QKI, RAB3C, RABGAP1, RABGGTB, RALGPS2, RAP2B, RAPGEF4, RAPH1, RARB, RASEF, RBM6, RC3H2, REL, REPS2, REV3L, RFX3, RFX7, RGS17, RHOBTB1, RHOT1, RIMKLB, RIN2, RNF111, RNF125, RNF139, RNF14, RNF141, RNF216, RNGTT, ROBO2, ROCK1, RORA, RORB, RP1, RUNX1, SAMD12, SAMTOR, SBNO1, SCAI, SCD, SCG2, SDC2, SEC62, SEL1L, SEMA3A, SEMA3E, SERF2, SERPINE2, SETD5, SGK3, SGMS2, SH3GLB1, SH3YL1, SIK2, SINHCAF, SIX4, SKIDA1, SLAIN2, SLC16A12, SLC20A2, SLC22A15, SLC24A2, SLC25A46, SLC30A1, SLC33A1, SLC38A1, SLC39A10, SLC49A4, SLC4A5, SLC7A11, SLC8A3, SLCO5A1, SMARCA1, SMARCC2, SNAP91, SNN, SORCS3, SORL1, SOS2, SOX6, SPIRE1, SPMIP2, SPRED1, SPRYD7, SRA1, SREK1, SRP19, SRPK1, SSBP2, SSX1, SSX2IP, SSX3, ST6GAL2, STAU1, STIM2, STON1, STX16, SUB1, SUMO3, SYNCRIP, SYNJ1, SYPL1, SYT14, SYT16, SYTL2, TAB2, TACC1, TAFA4, TANC1, TAOK1, TBC1D12, TBL1XR1, TBX3, TCFL5, TCIM, TENM1, TES, TET2, TEX2, TFAM, TFCP2L1, TFEC, TGIF2, THAP1, THAP2, THAP9, TIA1, TIFA, TIMMDC1, TMED5, TMEM106B, TMEM107, TMEM161B, TMEM185B, TMEM62, TMEM87A, TMPRSS4, TMSB4X, TNIK, TNPO1, TRIM24, TRIM4, TRIML2, TRMT61B, TSC22D2, TSGA10, TSLIG2, TSPAN12, TSPAN3, TTC14, TUBGCP5, TULP4, TXLNG, UBE2D1, UBE2W, UBN2, UBQLN1, UBR3, UNC13C, UNC45A, UPRT, UQCRB, USH2A, USP10, USP25, USP45, USP47, UXS1, VAMP3, VANGL1, VLDLR, VPS33A, VXN, WAPL, WDR47, WDR64, WFDC8, WNK1, XKR4, XKR9, XPO7, YAP1, YES1, YLPM1, YWHAE, YWHAG, ZBTB18, ZBTB21, ZBTB25, ZBTB4, ZBTB8B, ZC3H6, ZCCHC17, ZEB1, ZFHX4, ZFP36L2, ZHX1, ZHX2, ZMYM2, ZNF148, ZNF207, ZNF217, ZNF24, ZNF451, ZNF532, ZNF638, ZNF654, ZNF710, ZNF773, ZNF81

Column: Table_4.XLSX-miR-199b-3p-Unnamed_1
Caption: Supplementary Table **S4**  Click here for additional data file
Genes (465): ABCA1, ABHD4, ABL2, ACER2, ACOX1, ACVR1C, ACVR2A, ACVR2B, ADAM10, ADAMTS3, ADAMTSL3, ADARB1, ADD3, ADRB1, AEBP2, AK4, ALX4, ANKRD13C, ANKRD17, ANKRD44, ANKRD52, ANOS1, AP3B1, APLP2, AREL1, ARHGAP20, ARHGEF12, ARHGEF2, ARHGEF3, ARID4B, ARL15, ARMC8, ASB14, ASTN1, ATAD1, ATAD2B, ATF6, ATF7IP, ATP1B4, ATRX, ATXN7L1, B3GAT2, BAZ2A, BBX, BCAR3, BEND7, BRWD3, BTN3A2, C10orf53, C1orf21, C6orf62, C8orf44-SGK3, C9orf40, C9orf72, CA5B, CABLES1, CAD, CALD1, CALU, CAV2, CBLB, CBLL1, CC2D1B, CCDC144A, CCDC85C, CCDC88A, CD151, CD2AP, CD44, CDC42EP3, CDC42SE1, CDK17, CDK5R1, CDK7, CECR2, CELF1, CELF2, CELSR2, CEP85L, CERS1, CFL2, CHAD, CHMP5, CHP1, CHRM3, CHSY3, CISD2, CITED2, CMIP, CNEP1R1, CNIH2, CNOT7, COL12A1, COL19A1, COL4A5, COPS2, CPEB4, CREBRF, CREBZF, CRIM1, CSNK1A1, CSRP2, CTNNA2, CXCL11, CXXC5, CYB5R4, CYRIB, DAZAP1, DCBLD2, DCP2, DDHD1, DDI2, DDIT4, DDR2, DEPDC1B, DIO2, DLL4, DLX2, DNAAF9, DNMT3A, DPF3, DSTYK, DTNA, DUSP5, EBF1, EDEM3, EGR1, EHD3, ELAVL2, EMC1, EML4, ENOX2, EPAS1, EPG5, ERBB4, ESRP1, ETNK1, EXOC6B, F9, FAM133A, FAM180A, FAM199X, FAM53B, FAT3, FBXO28, FBXW11, FGF16, FGF2, FGF7, FGL2, FIGN, FLRT3, FN1, FOS, FOXP1, FOXQ1, FRMD4B, FRY, FUBP1, FUT9, FXR1, G3BP2, GAN, GCNT2, GFPT2, GGNBP2, GNA12, GNAS, GNPTAB, GOLGA4, GOLIM4, GPBP1L1, GREB1L, GREM1, GRK3, HACE1, HHIPL1, HIC2, HIPK3, HNMT, HOXA9, IFFO2, IGF1, IKZF4, IL13RA1, INO80D, IPPK, IQGAP2, IREB2, ITGA1, ITGA3, ITGA6, ITGA8, ITGB8, ITPK1, ITPKC, KATNBL1, KCMF1, KCTD16, KDM3A, KDM4B, KDM5A, KDM6A, KIAA0319L, KLF12, KLF13, KLF7, KLHL3, KMT2A, KPNA6, KTN1, LCOR, LEPROTL1, LIN28B, LIN54, LLGL2, LMAN2, LMO3, LONRF3, LOX, LPAR4, LRRC1, LZTS3, MAGT1, MAP3K2, MAP3K4, MAP3K5, MAPK8, MAPRE1, MARS2, MBNL1, MCFD2, MDGA2, MECP2, MED12L, MEDAG, MEF2C, MEIS2, MFN1, MFSD6, MLLT6, MMAB, MMP16, MMP24, MOGS, MON2, MPP7, MSH6, MTOR, MVB12B, MYO10, MYO5B, NAA25, NACC1, NACC2, NAP1L1, NAV3, NCOA1, NDE1, NDUFB9, NECTIN3, NEDD4, NET1, NFIA, NID2, NLK, NOL7, NOVA1, NR6A1, NRDC, NRF1, NRIP1, NUFIP2, NUP155, NUTF2, OXSR1, PAK4, PALD1, PAQR3, PAWR, PCDH17, PCGF5, PDE4B, PDE7A, PDE7B, PDE8A, PDGFRA, PDS5A, PEX13, PGRMC2, PHF6, PHLPP2, PHPT1, PHYHIPL, PIGB, PIK3CB, PLAG1, PLCB1, PLCE1, PLEKHA3, PLEKHH1, PLPP3, PLXDC2, PNRC1, PON2, POU2F1, PPARGC1B, PPM1B, PPP1R9A, PPP2R2A, PPP2R5E, PPP4R2, PRDM16, PRKCE, PSD2, PTAR1, PTPN3, PTPRF, PTPRG, PTPRU, PTPRZ1, PURA, PURG, PXN, QKI, RABEP1, RABGAP1, RAP2A, RAPGEF4, RAPH1, RB1, RBM47, RCOR1, REPS2, RFX3, RFX7, RNF14, RNF216, RNGTT, RORA, RORB, RPAP3, RPS6KA6, RREB1, RUNDC1, RUNX1, SAMD12, SBNO1, SCAI, SCD, SCUBE3, SDC2, SEC16B, SECISBP2L, SEMA3A, SERPINE2, SESN3, SETD6, SGK3, SH3GLB1, SH3PXD2A, SIK2, SINHCAF, SLC20A2, SLC23A2, SLC24A2, SLC30A1, SLC33A1, SLC38A1, SLC39A10, SLC45A4, SLC49A4, SLC7A1, SLC7A11, SLITRK6, SMARCC2, SMOC1, SNN, SOCS7, SOWAHC, SOX5, SP1, SP6, SRR, ST6GAL2, ST8SIA4, STC2, STIM2, STIMATE, STK11, STRIP2, STX11, SUMO3, SUZ12, SYPL1, TAB2, TAB3, TACC1, TACC2, TANC1, TAOK1, TBC1D4, TEAD1, TFAM, TGIF2, THRA, THRB, TIA1, TLE2, TMED5, TMEM106B, TMEM170A, TMEM184C, TMEM200B, TMEM33, TMEM62, TMEM87A, TMSB4X, TNIK, TPPP, TRA2B, TRIM13, TRIM71, TSLIG2, TSPAN14, TSPAN3, TUBGCP3, TULP4, TWIST1, TXLNG, UBE2H, UBE2J1, UBE2R2, UBE2W, UCK2, UNKL, USP37, USP9X, UXS1, VAMP3, VANGL1, VGLL4, VLDLR, WAPL, WDR47, WHAMM, WNK1, WNT9A, YAP1, YWHAE, YWHAG, YWHAZ, ZBTB10, ZBTB18, ZBTB20, ZBTB4, ZBTB43, ZEB1, ZHX1, ZHX2, ZKSCAN1, ZNF217, ZNF703, ZNF710, ZNF740

Column: Table_4.XLSX-miR-199b-3p-Unnamed_2
Caption: Supplementary Table **S4**  Click here for additional data file
Genes (284): ABCA1, ABHD4, ACOX1, ACVR2A, ADAM10, ADAM22, ADAMTSL3, ADD3, ADRB1, AEBP2, ALX4, ANK2, ANKRD44, ANKRD61, APLF, APLP2, ARFGEF3, ARG2, ARHGEF3, ARL15, ASAP2, ASTN1, ATAD1, ATL1, ATP1B4, ATP6V1A, ATP6V1C2, ATRX, BAG4, BCAR3, BEND7, BRWD3, C21orf91, C9orf40, CA5B, CABLES1, CALCRL, CAPRIN1, CBLB, CBLL1, CCDC85C, CCDC88C, CCSAP, CCSER1, CD151, CD2AP, CDC14A, CDC42BPB, CDK17, CDK5R1, CDK7, CDNF, CELSR2, CEP85L, CETN3, CFL2, CHAD, CHKA, CHMP5, CISD2, CITED2, CLDN8, CNIH2, CNOT7, COL12A1, COL4A5, CREBRF, CTNNA2, CXADR, CYB5R4, CYP1B1, CYP24A1, DCBLD2, DDIT4, DELE1, DEPDC1B, DIMT1, DNAAF9, DNHD1, DNMT3A, DPAGT1, DUSP5, ECM2, EFCAB14, ELAVL2, EMC1, EML4, ENOX2, EPB41L5, EPG5, ERO1A, ESRP1, ETNK1, FAM110C, FAM199X, FAM76B, FBXW11, FCGR3A, FCGR3B, FGL2, FKBP14, FMN1, FN1, FOS, FUBP1, FXR1, G3BP2, GALNT7, GGNBP2, GLT8D2, GNA12, GNPTAB, GORAB, GPBP1L1, GPM6A, GPR160, GRHL1, HECTD2, HGF, HNF1B, HNMT, HRNR, HYPK, IL33R, ITGA3, ITGA6, ITGB8, ITPK1, KATNBL1, KAZN, KCMF1, KCND2, KCNH2, KCTD7, KDM3A, KDM5A, KDM6A, KHDC4, KIAA0319L, KIDINS220, KLF12, KLF13, KLHL3, KTN1, LAMP3, LCOR, LIN28B, LLGL2, LONRF3, LPAR4, LRP2, LRRC1, MAP3K1, MAP3K2, MAP3K4, MAP3K5, MAPRE1, MBNL1, MCFD2, MDGA2, MEIS2, MFSD6, MPP7, MS4A7, MTOR, MVB12B, NAA25, NAP1L1, NECTIN2, NEDD4, NET1, NF1, NFIA, NIBAN1, NID2, NLK, NLRP1, NOVA1, NRBP2, NTRK2, NUFIP2, NXPH1, PAK4, PAQR3, PAWR, PCDH7, PCDHB12, PDE4B, PDGFRA, PHF6, PIK3CB, PIP5K1B, PLCB1, PLEKHH1, PNRC1, PON2, PPP1R9A, PPP2R2A, PPP2R5E, PRC1, PRKCB, PROSER1, PRPF40A, PSD2, PTPN3, PTPRC, PTPRU, PTPRZ1, RALGPS2, RAPGEF4, RAPH1, RASEF, RB1, RFX3, RFX7, RGS4, RHOT1, RNF216, RNGTT, RP1, RPS6KA6, RRM2B, SCD, SDC2, SEC16B, SECISBP2L, SEMA3A, SERPINE2, SH3GLB1, SINHCAF, SLC16A12, SLC24A2, SLC25A46, SLC39A10, SLC39A9, SLC44A5, SLC5A7, SMARCC2, SMIM8, SORL1, SOWAHC, SP1, SPIRE1, SRR, STARD9, SUMO3, SYNJ1, SYPL1, TAB2, TACC2, TAOK1, TCAF2, TEAD1, TENM1, TENT5D, TMED5, TMEM218, TMEM62, TPPP, TRMT61B, TSLIG2, TUBGCP3, TXLNG, UBQLN1, UBXN2B, UCK2, UNC45A, UTP20, VAMP3, VGLL2, VLDLR, VPS33A, WAPL, WDR47, WDR7, WFDC8, YWHAE, YWHAG, YWHAZ, ZBTB18, ZC3H14, ZCCHC17, ZHX1, ZNF614

Column: Table_4.XLSX-miR-199b-3p-Unnamed_3
Caption: Supplementary Table **S4**  Click here for additional data file
Genes (129): ABCA1, ACOX1, ACVR2A, ADAM10, ADAMTSL3, ADRB1, AEBP2, ALX4, ARL15, ATRX, BCAR3, BEND7, BRWD3, C9orf40, CABLES1, CBLB, CBLL1, CCDC85C, CD2AP, CDK17, CDK5R1, CELSR2, CEP85L, CFL2, CHMP5, CISD2, CITED2, COL12A1, COL4A5, CREBRF, CYB5R4, DCBLD2, DDIT4, DNAAF9, DNMT3A, DUSP5, ELAVL2, EMC1, EML4, ENOX2, EPG5, ESRP1, ETNK1, FAM199X, FBXW11, FN1, FOS, FUBP1, FXR1, G3BP2, GNA12, GPBP1L1, ITGA3, ITGA6, ITGB8, KATNBL1, KCMF1, KDM3A, KDM5A, KDM6A, KIAA0319L, KLF12, KLHL3, KTN1, LCOR, LIN28B, LPAR4, LRRC1, MAP3K2, MAP3K4, MAP3K5, MAPRE1, MBNL1, MCFD2, MDGA2, MEIS2, MFSD6, MTOR, NAA25, NET1, NFIA, NID2, NOVA1, NUFIP2, PAK4, PAQR3, PAWR, PDGFRA, PHF6, PIK3CB, PLCB1, PLEKHH1, PNRC1, PPP2R2A, PPP2R5E, PSD2, PTPRU, PTPRZ1, RAPGEF4, RAPH1, RFX3, RFX7, RNF216, RNGTT, SCD, SDC2, SEMA3A, SERPINE2, SH3GLB1, SINHCAF, SLC24A2, SLC39A10, SMARCC2, SUMO3, SYPL1, TAB2, TAOK1, TMED5, TMEM62, TSLIG2, TXLNG, VAMP3, VLDLR, WAPL, WDR47, YWHAE, YWHAG, ZBTB18, ZHX1

Column: Table_4.XLSX-miR-126-5p-Table_S4-2_Consensus_target_genes_of_miR-126-5p_were_summarized_by_3_different_target_prediction_algorithms
Caption: Supplementary Table **S4**  Click here for additional data file
Genes (1639): A1CF, A2ML1, ABCA1, ABCA10, ABCA5, ABCB5, ABCC9, ABCD3, ABCE1, ABHD18, ABRA, ACO1, ACSM6, ACTR1B, ACVR1C, ACVR2B, ACYP2, ADAM22, ADAM8, ADAM9, ADAMDEC1, ADAMTS5, ADAMTS6, ADCYAP1, ADGRB3, ADGRF1, ADGRG2, ADGRL3, ADK, ADO, AGO3, AGPS, AGTR2, AHCTF1, AHR, AIMP1, AK4, AK9, AKAP4, AKAP5, AKAP6, AKNA, AKR1B10, ALCAM, ALDH6A1, AMACR, AMFR, AMMECR1L, ANGEL2, ANGPT1, ANGPTL3, ANGPTL7, ANKIB1, ANKRD34B, ANO5, ANTXR1, ANTXR2, ANXA7, AP1AR, AP1G1, AP1S2, AP1S3, AP3B1, APPBP2, APPL1, AQR, ARB2A, ARHGAP18, ARHGAP20, ARHGAP24, ARHGAP28, ARID1B, ARID2, ARK2N, ARL11, ARL13B, ARL4C, ARL5A, ARMCX2, ARMCX3, ARMH4, ARNT, ARPC3, ARSK, ASAH2, ASAH2B, ASB4, ASPH, ASPHD2, ASPN, ASTN1, ASXL2, ATAD2, ATF6, ATF7IP, ATF7IP2, ATG10, ATG12, ATG3, ATL3, ATMIN, ATP6V1G2, ATR, ATXN1L, ATXN3, ATXN3L, ATXN7, ATXN7L1, AXIN1, AZIN1, B2M, B3GNT5, B4GALT4, BACE1, BACH1, BAG2, BAG3, BAIAP2L1, BARD1, BBS12, BCAP29, BCAR3, BCAT1, BCL11A, BCL11B, BCL2L2, BCLAF1, BEND3, BEND4, BHLHE41, BICC1, BICD1, BICD2, BLTP3B, BLZF1, BMP3, BMP5, BMPR1B, BNIP2, BPI, BPNT2, BPY2, BRAF, BRWD3, BTAF1, BTBD3, BTC, BTF3L4, BTLA, BTN3A3, BZW1, C10orf53, C11orf87, C15orf61, C18orf32, C1GALT1, C1QTNF7, C1RL, C21orf91, C2CD4A, C2orf69, C4orf33, C4orf46, C5orf24, C5orf47, C6orf118, C6orf89, C7orf57, C8orf34, C8orf88, CA1, CA12, CA3, CACNA1D, CACNB4, CADM1, CADM2, CALD1, CALHM1, CALHM3, CAMK2A, CAMK4, CAMSAP1, CANX, CAPZA2, CARNMT1, CASK, CASP3, CASP9, CASR, CAVIN2, CBFB, CBLB, CCBE1, CCDC122, CCDC127, CCDC13, CCDC141, CCDC149, CCDC179, CCDC38, CCDC50, CCDC59, CCDC68, CCDC88A, CCL28, CCNT2, CCNYL1, CCP110, CCPG1, CCR1, CCSER2, CD200R1, CD2AP, CD44, CD84, CDC14B, CDC5L, CDCA7, CDH19, CDH8, CDH9, CDIN1, CDK12, CDK13, CDK19, CDK6, CDYL2, CELF2, CEMIP2, CEP170, CEP78, CEP97, CEPT1, CFAP418, CFAP54, CFAP61, CFAP69, CHAMP1, CHCHD3, CHD1L, CHD9, CHEK1, CHI3L2, CHIC1, CHL1, CHM, CHMP5, CHP2, CHPT1, CHRAC1, CHRM2, CHRNA5, CHRNA7, CHST7, CHURC1, CILK1, CLASP1, CLCN3, CLDN12, CLDN22, CLEC12B, CLEC1A, CLEC1B, CLIC2, CLOCK, CLSTN2, CLTRN, CLVS2, CMC1, CMTR2, CMYA5, CNOT4, CNPY1, CNTN1, CNTN4, CNTNAP3, COA8, COBLL1, COL11A1, COL12A1, COL4A4, COLEC12, COMMD10, COMMD2, CORO2A, COX5B, CPA3, CPAP, CPD, CPEB2, CPEB4, CPED1, CPNE8, CRB1, CRCP, CREB1, CREB5, CREBBP, CRISPLD1, CRK, CRLS1, CRPPA, CRTAM, CRY1, CSF1, CSF2RA, CSMD1, CSNK1G3, CSRNP3, CTAGE9, CTBS, CTCFL, CTDSPL2, CTNNA3, CUBN, CUL3, CXXC4, CYB561D1, CYP1B1, CYP4F3, CYS1, DAB2IP, DACH1, DAPP1, DBNDD2, DBT, DCAF10, DCAF4L1, DCDC2, DCK, DCLK2, DCLK3, DCP2, DCUN1D1, DCUN1D3, DCX, DDIAS, DDR1, DDX10, DDX59, DENND1B, DGKB, DGKH, DHFR, DHX33, DICER1, DIMT1, DIP2C, DKK2, DLAT, DLG1, DLGAP1, DLK1, DLL4, DMBX1, DMRT2, DMRTA1, DMXL1, DNAH5, DNAJB4, DNAJC10, DNM1L, DOK6, DPPA4, DRGX, DSC2, DSG4, DST, DTL, DUSP28, DVL3, DYNLT3, DYRK2, E2F6, E2F7, EARS2, EBAG9, EBF1, EBPL, EDA2R, EEA1, EEF1AKMT2, EEIG2, EFCAB11, EFCAB7, EFHD2, EFR3A, EGFL6, EGFR, EGLN1, EIF2A, EIF2AK2, EIF3H, EIF3J, EIF4A2, ELAVL3, ELAVL4, ELF5, ELK4, EMCN, ENOX2, ENPEP, ENPP5, ENPP6, ENTREP2, EPCIP, EPGN, EPHA3, EPHA5, EPHA7, EPHB1, ERAP1, ERBIN, ERCC6, EREG, ERGIC2, ERI1, ERICH4, ERLIN1, ERMN, ERO1A, ERVFRD-1, ERVV-1, ESRRG, ETFRF1, ETV1, EVX2, EXOC5, EXPH5, EYA1, EYA4, EYS, EZH2, F9, FABP4, FAF1, FAM111A, FAM120A, FAM135A, FAM13B, FAM151B, FAM168A, FAM199X, FAM216B, FAM221A, FAM3C, FAM47E-STBD1, FAM76A, FAM76B, FAM78A, FAM8A1, FAM9C, FAR2, FAS, FAT3, FAXC, FBN1, FBN2, FBRSL1, FBXL14, FBXL8, FBXO3, FBXO33, FBXO36, FBXO48, FBXO6, FGD4, FGF12, FGF7, FGFR2, FGFRL1, FGG, FGGY, FGL2, FHIP2A, FIGN, FLRT2, FLT4, FMC1-LUC7L2, FMN2, FMO2, FNIP1, FNTA, FOXN3, FOXP2, FOXR2, FPGT, FPGT-TNNI3K, FRG2C, FRK, FRRS1L, FRYL, FRZB, FSD1L, FSHR, FURIN, FUT9, FXN, FYB1, FZD3, FZD6, G3BP1, GAB1, GABPB1, GABRA1, GABRA2, GABRA4, GABRA5, GABRB2, GABRP, GALNT4, GALNT5, GAN, GARRE1, GAS2L3, GASK1B, GATA3, GBP1, GBP3, GBP7, GCC2, GCLM, GCNT3, GDAP2, GDF6, GFPT1, GGT6, GIMAP8, GIN1, GINS1, GJB2, GJC1, GLE1, GLIPR1, GLRA2, GLRA3, GLS, GLUD1, GMCL1, GMNC, GMPPB, GNAO1, GNAQ, GNE, GNGT1, GNRHR, GOLGA6L4, GOLGA6L9, GOLGA8F, GOLGA8G, GOLGB1, GOLIM4, GOSR1, GPA33, GPATCH2L, GPBP1, GPBP1L1, GPC6, GPM6B, GPR12, GPR137B, GPR151, GPR180, GPR27, GPR85, GPR88, GPRIN3, GRAMD1B, GRB2, GREM1, GRIA2, GRIA4, GRID1, GRIK2, GRIN2A, GRIN2B, GRM1, GSK3B, GSKIP, GSPT1, GTF2A1, GTF2F1, GUCY1A2, GULP1, GXYLT1, H2BC15, HACD4, HACE1, HBS1L, HCN4, HDAC2, HDAC4, HEATR1, HEATR5B, HECA, HECTD2, HECW2, HELB, HELZ, HERC4, HGF, HHIP, HIBCH, HIF1A, HINT3, HIPK2, HIPK3, HLF, HLTF, HMGA2, HMGB1, HMGCS1, HMGXB4, HNMT, HNRNPA1, HNRNPLL, HNRNPR, HOMER1, HOMEZ, HOOK3, HOXA13, HOXB2, HOXB5, HOXB6, HOXC12, HOXC8, HP1BP3, HPGD, HPS5, HPSE, HRH4, HS3ST3B1, HSD11B1, HSPA4L, HSPB8, HTR1F, IDS, IFFO1, IGF1, IGF1R, IGSF1, IGSF10, IKZF2, IL15, IL17A, IL1RAP, IL23R, IL36G, IL38, IL7, IMPG1, ING3, INO80D, INPP4B, INPP5D, INSC, INSYN2A, INTU, IREB2, IRS1, IRX3, ISG20, ITCH, ITFG1, ITGA6, ITGA8, ITGB1BP1, ITGB6, ITGB8, ITM2B, ITSN2, IYD, JARID2, JCHAIN, JKAMP, JPH1, JRKL, KANK2, KAT2B, KATNAL1, KATNBL1, KBTBD6, KBTBD7, KCNB2, KCND2, KCNG3, KCNJ16, KCNJ2, KCNJ3, KCNJ6, KCNN3, KCNQ3, KCNQ5, KCNT2, KCNV1, KCTD16, KCTD3, KDM6A, KERA, KIAA1549, KIAA1671, KIF15, KIF3A, KIFAP3, KIRREL1, KL, KLF12, KLF17, KLHDC10, KLHL24, KLHL28, KLHL32, KLHL4, KLLN, KMT2A, KPNA4, KPNA5, KRABD5, KRAS, KRR1, KRT78, L2HGDH, LACC1, LACTB2, LAMTOR3, LANCL3, LATS1, LCLAT1, LCORL, LCP2, LDB2, LDLRAD2, LGALSL, LHCGR, LHX9, LIMCH1, LIMS1, LINGO1, LMBRD2, LMLN, LMO4, LMO7, LONRF2, LOX, LPP, LRATD1, LRCH2, LRP2BP, LRP6, LRRC3B, LRRC42, LRRC55, LRRC57, LRRC8B, LRRC8D, LRRC9, LRRK2, LRRTM3, LTN1, LUZP2, LYPLA1, MACC1, MACIR, MAFB, MAGEB5, MAGEE2, MAK, MAN1A1, MANEA, MAP10, MAP3K2, MAP3K20, MAP3K21, MAP3K7, MAP4, MAP7, MAP9, MAPK10, MAPK1IP1L, MARCKS, MAT2B, MBD2, MBD5, MBL2, MBLAC2, MBNL3, MBOAT1, MBOAT2, MBTD1, MCHR2, MCM3AP, MCTP1, MCTP2, MDGA2, MDM4, MED13L, MED14, MED17, MED28, MEF2D, MEGF10, MEMO1, METTL14, METTL2A, METTL6, MEX3A, MFAP4, MGAT3, MGP, MIA2, MIB1, MICU3, MID1, MIER1, MIER3, MINAR1, MINDY2, MITF, MKLN1, MLLT10, MLPH, MMP16, MMRN1, MMS22L, MOB1B, MOB3B, MOBP, MOG, MON2, MPP7, MR1, MRPL42, MRPL57, MRS2, MS4A1, MS4A3, MSANTD4, MSR1, MSRB3, MT1H, MTAP, MTCH2, MTDH, MTF1, MTO1, MTRFR, MUC22, MXRA5, MYBL1, MYEF2, MYO3B, MYOZ3, MYSM1, MYT1, N4BP2, NAA30, NAA50, NACC2, NAF1, NANP, NAT1, NBEAL1, NCALD, NCAM2, NCAN, NCAPG2, NCKAP1, NCKAP5, NCOA2, NCOA6, NCOA7, NCOR1, NCR3LG1, NDFIP1, NDUFA9, NDUFAF3, NDUFS1, NDUFV2, NEGR1, NETO2, NEUROD1, NEUROD4, NEUROD6, NEUROG2, NF1, NFAT5, NFIA, NFIB, NFS1, NFXL1, NFYA, NHLRC2, NHSL1, NIBAN1, NIPA2, NLE1, NLGN4X, NOG, NOVA1, NPAS2, NPAS3, NPFFR1, NPR3, NR1D2, NR2C1, NR2F1, NR3C1, NREP, NRK, NSUN3, NSUN7, NT5DC1, NUAK1, NUDT12, NUP58, NUS1, NWD1, NXT1, OAS1, OCLN, ODAPH, ODR4, OGFRL1, ONECUT2, OPA1, OR51E2, OSBPL11, OSBPL8, OSMR, OSTF1, OSTN, OTOGL, OTUD3, OTUD4, OXSR1, P2RY12, PABIR2, PAK2, PAK3, PALLD, PANK3, PANX1, PAPPA, PAQR3, PARP11, PARP12, PARP8, PATE1, PAWR, PAX2, PAX5, PAX6, PAX9, PCDH10, PCDH18, PCDH7, PCDHA1, PCDHA10, PCDHA11, PCDHA12, PCDHA13, PCDHA2, PCDHA3, PCDHA4, PCDHA5, PCDHA6, PCDHA7, PCDHA8, PCDHAC1, PCDHAC2, PCDHB13, PCGF5, PCLO, PCNX1, PCSK2, PDE10A, PDE12, PDE1C, PDE3A, PDE4DIP, PDE7B, PDGFD, PDGFRA, PDLIM5, PDS5B, PDZD2, PDZD8, PEG10, PELI2, PERP, PEX13, PEX26, PEX3, PEX5L, PFN2, PGC, PGM2, PGM3, PHC3, PHF23, PHIP, PHKA1, PHLPP1, PHLPP2, PHTF2, PHYHIPL, PI15, PIGK, PIGP, PIGX, PIK3C2A, PIK3C3, PIK3CA, PIKFYVE, PIP4K2A, PIP4P2, PKIA, PLA2G12A, PLA2R1, PLAG1, PLCB1, PLCXD3, PLEKHA7, PLEKHB2, PLEKHG7, PLEKHH2, PLK2, PLOD2, PLP2, PLPPR5, PLSCR4, PLXNB2, PM20D2, PMM1, PMP2, PMPCB, PMS1, PNLIPRP3, PNN, PNPLA8, PNRC1, POC1B-GALNT4, POF1B, POFUT1, POLK, POLR2K, POU2F1, POU5F1B, PPARGC1A, PPAT, PPIL1, PPIL6, PPM1A, PPM1B, PPP1CB, PPP1R10, PPP1R15B, PPP1R1C, PPP4R2, PPP4R4, PPP6R3, PRAMEF1, PRAMEF13, PRAMEF14, PRDM1, PRDM8, PREX2, PRIMPOL, PRKAA2, PRKACB, PRKCA, PRKG1, PRKX, PROCR, PRR23C, PRRC2C, PRRG2, PRRG3, PRTG, PRUNE2, PSMA5, PTAR1, PTBP2, PTBP3, PTEN, PTER, PTGFR, PTGR3, PTGS2, PTPN12, PTPN14, PTPN20, PTPN4, PTPN9, PTPRB, PTPRD, PURB, PUS7, PWWP2A, PYGO1, QPRT, QRSL1, RAB11FIP2, RAB2A, RAB30, RAB3GAP2, RAB3IP, RAB8B, RAB9A, RAB9B, RABGEF1, RABL3, RAD21, RAD50, RAG1, RALGAPA1, RALGPS1, RALGPS2, RAPGEF2, RAPGEF6, RARRES1, RASA2, RASAL2, RASEF, RASSF6, RB1CC1, RBBP6, RBBP9, RBM12B, RBM19, RBM26, RBM28, RBM41, RBM45, RBM46, RCBTB1, RCOR1, RCOR3, REEP3, REEP5, REG3G, REL, RELCH, REPS2, REV3L, RFTN2, RFX3, RFX4, RGR, RGS17, RGS18, RGS4, RGS5, RHOBTB3, RIF1, RIMBP2, RIMOC1, RIMS1, RINL, RINT1, RMDN1, RNF103, RNF175, RNF19A, RNF217, RNF41, RO60, ROBO1, ROCK1, ROCK2, RORA, RORB, RP2, RPL17-C18orf32, RPRD1A, RPS6KA3, RRP15, RSBN1, RSRC2, RTKN2, RTL3, RTN4RL1, RUNX1T1, RUNX2, RXFP1, S1PR3, SAMD4A, SAMD8, SAMSN1, SASS6, SBSPON, SC5D, SCAI, SCAMP1, SCAP, SCD, SCN3A, SCRN1, SCRT1, SCUBE1, SDC2, SDE2, SEC11C, SEC61A1, SEC62, SECISBP2L, SELENOI, SELENOT, SEMA3D, SEMA6D, SEMA7A, SEPSECS, SEPTIN7, SERF1A, SERF1B, SESN3, SESTD1, SETBP1, SF3B1, SFRP4, SGCB, SGCD, SGIP1, SGPP1, SGTB, SH2D1A, SH2D4B, SH3BGRL2, SHH, SHISA3, SHISAL1, SHROOM3, SIX4, SKAP2, SKIC3, SKIDA1, SKOR1, SKP1, SLC10A7, SLC12A2, SLC16A10, SLC16A7, SLC16A9, SLC17A8, SLC1A1, SLC1A2, SLC24A2, SLC24A4, SLC25A16, SLC25A24, SLC25A30, SLC25A37, SLC25A40, SLC25A53, SLC26A2, SLC26A4, SLC26A7, SLC2A11, SLC2A13, SLC30A1, SLC30A4, SLC30A6, SLC33A1, SLC35A3, SLC35A5, SLC35F5, SLC37A3, SLC38A4, SLC38A6, SLC41A2, SLC49A4, SLC4A7, SLC5A3, SLC6A15, SLC6A5, SLC7A14, SLC7A2, SLC7A4, SLC7A5, SLC8A1, SLF1, SLFN5, SLIT2, SLITRK2, SLITRK4, SLMAP, SMAD4, SMARCC1, SMC5, SMIM14, SNCA, SNCAIP, SNRPN, SNURF, SNX10, SNX13, SNX15, SNX18, SOCS3, SOCS4, SOCS6, SORBS2, SORD, SOS1, SOX13, SOX5, SOX6, SP1, SPACA1, SPAG17, SPAG9, SPAST, SPATA18, SPATA2, SPATA6, SPATS2L, SPDYE1, SPDYE3, SPICE1, SPIN4, SPO11, SPOPL, SPOUT1, SPRED1, SPRY3, SPX, SRD5A3, SREK1, SREK1IP1, SRFBP1, SRRM1, SRSF10, SRSF12, SSBP2, SSPN, SSX2IP, ST13, ST6GALNAC5, ST8SIA1, ST8SIA3, ST8SIA4, STAM2, STARD4, STC1, STEAP2, STK17B, STK3, STOX2, STPG2, STRN, STRN3, STX7, STXBP4, STYX, SUCNR1, SUGP1, SUGT1, SULT6B1, SUMF1, SYAP1, SYNPO2, SYT10, SYT14, SYT5, TAB2, TAOK3, TBC1D15, TBC1D19, TBC1D20, TBC1D3C, TBCA, TBCK, TBR1, TCEA1, TCF12, TCF24, TCFL5, TCHH, TCHHL1, TCIM, TDG, TDRD3, TENT4B, TENT5A, TESMIN, TET1, TET2, TEX15, TFEC, TFPI, TFPI2, TGDS, TGFBR1, THAP3, THEMIS, THSD7A, THSD7B, TIFA, TIMM22, TIPE3, TLCD4, TLK1, TLR3, TM4SF18, TMED2, TMED5, TMED7, TMEFF2, TMEM106B, TMEM123, TMEM135, TMEM182, TMEM183A, TMEM200C, TMEM236, TMEM237, TMEM248, TMEM26, TMEM263, TMEM266, TMEM33, TMEM39A, TMEM41B, TMEM50A, TMEM65, TMEM70, TMOD2, TMPO, TMTC1, TMTC3, TMX3, TNFAIP2, TNFAIP8, TNFRSF10B, TNFSF4, TNKS2, TNRC6A, TOB1, TOGARAM1, TOMM34, TOP1, TOR1AIP2, TOX, TOX3, TPR, TRAF3, TRAF6, TRAM1, TRAPPC13, TRDMT1, TRDN, TRHDE, TRIM33, TRIM38, TRIM64B, TRIM8, TRIP12, TRMT10A, TRMT9B, TRNAU1AP, TRPC5, TRPS1, TSC22D2, TSC22D4, TSHR, TSHZ3, TTC39C, TTC7B, TTF2, TTLL7, TUBGCP4, TVP23C, TWF1, TYRP1, U2SURP, UACA, UAP1, UBE2G1, UBE2H, UBE2W, UBE3D, UBN2, UBR1, UBTD2, UBXN2A, UBXN7, UCHL5, UEVLD, UGT2A3, UGT2B17, UGT8, ULBP1, ULK2, UNC79, UPP2, UPRT, USF3, USP10, USP12, USP14, USP15, USP45, USP47, USP51, UTP14C, UTRN, UTY, VAPA, VCPIP1, VEGFA, VGLL1, VGLL3, VIL1, VMA21, VPS13A, VPS13C, VPS50, VSTM2B, VTA1, VTI1A, VWA8, VWC2, VWC2L, WASHC3, WASHC4, WBP2NL, WDHD1, WDR12, WDR17, WDR35, WDR48, WEE1, WFDC13, WNT2B, XIAP, XIRP2, XKR4, XKR6, XRN1, YAF2, YAP1, YES1, YIPF4, YTHDC1, YWHAZ, ZBTB1, ZBTB10, ZBTB2, ZBTB21, ZBTB26, ZBTB35, ZBTB37, ZBTB38, ZBTB41, ZBTB6, ZBTB7B, ZBTB7C, ZBTB8A, ZBTB8B, ZC3H12B, ZC3H13, ZC3H6, ZC3H7B, ZC3H8, ZDBF2, ZDHHC15, ZDHHC17, ZDHHC21, ZEB1, ZEB2, ZFHX4, ZFP14, ZFP30, ZFPM2, ZFR, ZFX, ZFY, ZIC1, ZIC2, ZIC4, ZKSCAN8, ZMYM6, ZNF10, ZNF100, ZNF148, ZNF207, ZNF219, ZNF23, ZNF253, ZNF254, ZNF26, ZNF273, ZNF280D, ZNF326, ZNF333, ZNF33A, ZNF33B, ZNF347, ZNF354C, ZNF37A, ZNF383, ZNF385B, ZNF385D, ZNF461, ZNF492, ZNF519, ZNF536, ZNF546, ZNF556, ZNF566, ZNF567, ZNF583, ZNF624, ZNF627, ZNF674, ZNF678, ZNF681, ZNF687, ZNF695, ZNF697, ZNF703, ZNF714, ZNF738, ZNF770, ZNF773, ZNF776, ZNF777, ZNF793, ZNF800, ZNF81, ZNF83, ZNF880, ZNG1F, ZPLD1, ZRANB2, ZWILCH, ZXDA, ZZZ3

Column: Table_4.XLSX-miR-126-5p-Unnamed_2
Caption: Supplementary Table **S4**  Click here for additional data file
Genes (633): AASDHPPT, ACAN, ACTR2, ADAM9, ADAMTS4, ADAMTSL1, ADCYAP1, ADGRB3, ADGRG2, ADGRL3, AFDN, AFF4, AHCTF1, AIMP1, AK2, AKIRIN1, AKNA, ANAPC16, ANKIB1, ANKRD20A1, ANKRD33B, ANTXR2, AOPEP, AP1AR, AP3B1, ARF6, ARHGAP32, ARHGEF12, ARID1A, ARL11, ARL13B, ARL4C, ARL5A, ARSK, ATAD2, ATN1, ATP11C, ATP6V1A, ATP8B1, ATXN1L, AZIN1, B4GALT4, BAIAP2L1, BCAP29, BCL11B, BCL2L2, BDH2, BEND3, BICD2, BLTP3B, BPNT2, BRAF, BRD1, BRD3, BRWD3, BTG1, BZW1, C11orf87, C17orf75, C1GALT1, C1RL, C2, C21orf91, C22orf39, C2orf69, C5orf34, C5orf47, C8orf34, C8orf44-SGK3, C9orf72, CA13, CACNB4, CADM1, CALCRL, CALU, CASK, CASP9, CAVIN2, CCNT2, CCP110, CD2AP, CD84, CDC14B, CDCA7, CDH9, CDK19, CEMIP2, CEP126, CEP135, CEP170, CEPT1, CFAP418, CFL2, CHIC1, CHM, CHMP3, CHMP5, CHRNA5, CHST11, CHST7, CHUK, CILK1, CLASP1, CLCN3, CLDN22, CLEC1A, CLIP1, CMTM6, CNOT4, CNTN1, CNTN4, COBLL1, COL11A1, COL19A1, COLEC12, COMMD10, CPEB4, CPLX3, CRBN, CRCP, CSF1, CTCFL, CXADR, CXXC4, CYP7B1, DAB2IP, DAPP1, DBR1, DCAF10, DCDC2, DCLK2, DCX, DDIAS, DENND1B, DENND6A, DGKB, DHX35, DICER1, DIP2B, DIS3, DISC1, DKK1, DLAT, DLG1, DLK1, DMD, DMXL1, DNAH5, DNAJB4, DPP8, DPPA4, DPY19L2, DSC2, DTD2, DYRK2, E2F7, EDA2R, EFCAB11, EFCAB7, EGFL6, EIF3J, EIF4A2, ELMOD2, ELOVL2, ELP4, ENOX2, ENPP1, EPHB1, ERBIN, EREG, ERGIC2, ERLIN2, ESRRG, ETV1, EXD2, EXOC5, EYA1, EYA4, FABP3, FAM120A, FAM135A, FAM168A, FAM199X, FAM8A1, FAXC, FEM1B, FGFR2, FKTN, FLRT2, FNDC3A, FNDC9, FPGT, FRYL, FSD1L, FSIP1, FXN, GABRA4, GABRA5, GABRB2, GASK1B, GATA3, GCSAM, GHR, GINS1, GK, GLE1, GNE, GOSR1, GPBP1, GPBP1L1, GPR88, GPSM1, GRIA2, GRIA4, GRIK1, GRIK2, GRIN2A, GRIN3A, GRM5, GRM7, GRM8, GUF1, HAPLN1, HAPSTR1, HDAC4, HECTD2, HECW2, HELZ, HIPK3, HMBOX1, HMGB1, HMGXB4, HNMT, HOXA13, HOXB2, HOXB5, HOXB6, HOXC8, HPS5, HS3ST3B1, HSPB8, IAH1, IDS, IKZF2, ING3, INPP5D, INTS6, IRS2, ITGA4, ITGB6, JAG1, JARID2, JPH1, KAT2B, KBTBD6, KIF14, KIF16B, KIRREL1, KL, KLF17, KLHL32, KLHL7, KMT2A, KPNA4, KRAS, L2HGDH, LARP4, LCORL, LDLRAD2, LIN9, LONRF3, LOX, LPIN2, LRATD2, LRCH1, LRCH2, LRP1, LRRC19, LRRC3B, LRRC8D, LYPLA1, LZTFL1, MACC1, MAGEF1, MAL2, MAN1A1, MAN2A1, MAP3K13, MAP3K2, MAP3K7, MAPK10, MARK1, MAT2B, MBLAC2, MBNL3, MBTD1, MCHR2, MDH1, MDM4, MED11, MEGF10, MELK, METTL15, METTL17, MEX3A, MEX3B, MFAP4, MGAT3, MGAT4A, MGP, MIB1, MIGA1, MINDY2, MITF, MLF1, MLLT10, MLPH, MMGT1, MMP16, MMRN1, MMS22L, MOG, MPC1, MPP7, MR1, MSR1, MTAP, MTCH2, MTCL2, MTMR10, MYBL1, MYEF2, MYT1, NAA50, NAPG, NAT1, NCALD, NDUFAF3, NDUFS1, NECAB1, NETO1, NF1, NFAT5, NFIB, NFS1, NFXL1, NHSL1, NLGN4X, NLGN4Y, NOVA1, NPAS2, NR2C2, NR3C1, NSL1, NSUN7, NUDT12, NUDT7, NUP153, NXT1, ODAPH, ODR4, OGT, OR51E2, OTUD6B, OXNAD1, PALM2AKAP2, PAN3, PANK3, PCBD2, PCLO, PDCL, PDE7B, PDGFD, PDLIM5, PDZRN4, PEX13, PEX3, PF4, PF4V1, PGAM4, PGAP1, PGC, PHKB, PHLPP1, PI15, PIAS2, PIKFYVE, PIP4K2A, PKHD1, PKIA, PLAG1, PLCB1, PLEKHB2, PLEKHF1, PLIN1, PNN, PNRC1, POF1B, POGLUT3, POLK, PPFIA1, PPFIA2, PPIF, PPIL6, PPP1R10, PPP1R1C, PPP2R2B, PPP2R5E, PPP6R3, PRAMEF1, PRAMEF13, PRAMEF2, PRKCA, PRKCH, PRKX, PROCR, PRXL2A, PTGS2, PTP4A1, PTPN11, PTPN12, PTPN14, PTPN21, PTPN4, PTPRB, PTPRC, PUS10, PWWP2A, QRSL1, RAB11FIP2, RAB27B, RAB30, RAB31, RAB33B, RAB3IP, RAB8B, RABGEF1, RABL3, RALGAPA1, RALGPS2, RAPGEF2, RAPGEF3, RASEF, RBL2, RBM19, RBM26, RBM41, RBM46, RC3H1, RCN2, RCOR3, RDH11, REEP5, REV3L, RFTN2, RFX4, RGS14, RGS18, RGS4, RGS5, RHOBTB3, RINL, RNF103-CHMP3, RNF141, RORA, RSBN1, RSPO3, RXFP1, S1PR3, SAMD8, SAMSN1, SASH1, SCAP, SCEL, SDE2, SDHAF3, SEC61A1, SEMA3A, SEMA6D, SENP7, SETD5, SF3A1, SGK3, SGPP1, SH3BGR, SH3RF1, SHISA3, SHISAL1, SHROOM2, SLC19A2, SLC25A53, SLC26A7, SLC2A13, SLC35A3, SLC35A5, SLC41A2, SLC49A4, SLC4A10, SLC7A2, SLFN5, SLIT2, SMC2, SMCHD1, SMIM14, SMIM8, SMS, SNAI2, SNCA, SNRPN, SNURF, SOCS6, SOX13, SP5, SPAST, SPATS2L, SPOUT1, SPRY4, SRD5A3, SREK1IP1, SRFBP1, SRRM1, SRSF12, SSBP2, SSX2IP, ST8SIA3, ST8SIA4, STEAP2, STK17B, STX17, SULT6B1, SYAP1, SYNPO2, SYS1, SYT10, TAFA2, TBC1D15, TBL1XR1, TBX18, TCF12, TCFL5, TCHH, TECPR2, TEP1, TERB2, TET2, TFPI, TFPI2, TGFBI, TGFBR1, THEMIS, THRB, TIPE3, TLCD4, TMED7, TMEM170B, TMEM182, TMEM209, TMEM266, TMEM33, TMEM41B, TMEM47, TMEM50A, TMEM64, TMPRSS11F, TMTC1, TMX1, TMX4, TNKS2, TNPO1, TOR1AIP2, TRAF3, TRAF6, TRDN, TRHDE, TRIL, TRIM2, TRIM8, TRMT9B, TRPS1, TSC22D4, TSHZ1, TSHZ3, TSPAN13, TTC3, TTC7B, TTF2, U2SURP, UBE2V2, UBE2W, UHMK1, UPRT, USP47, UTRN, VAPA, VEGFA, VGLL3, VPREB3, VPS13A, VPS13C, VWA8, WAPL, WASHC4, WDHD1, WDR5B, WDR64, WNT3, YIPF6, ZBTB1, ZBTB41, ZBTB6, ZBTB8B, ZC3H12B, ZC3H6, ZC3H7B, ZDHHC15, ZFC3H1, ZFHX4, ZFR, ZFY, ZIC2, ZKSCAN2, ZMPSTE24, ZNF10, ZNF148, ZNF197, ZNF33A, ZNF365, ZNF518A, ZNF566, ZNF624, ZNF695, ZNF777, ZRANB1
